Gene lists read by software from the paper's tables and supplementary files (Rummagene). Names were converted to human gene symbols, whatever the organism studied; row order is not kept.

Genes (170): ABCC9, ADIPOQ, ANGPT1, AP1S2, ARG2, ARHGAP9, ARHGEF7, ATP1B2, ATP6V0A1, BGLAP, BMP6, BMX, BTNL2, C7, CALM1, CBFA2T3, CCL16, CCL2, CD19, CD200R1, CD209, CD226, CD320, CD34, CD36, CD99L2, CDKN1A, CDO1, CFD, CFP, CH25H, CHST2, CITED2, CLEC10A, CLEC4D, CLEC4G, CLU, CMA1, CNR1, CTSF, CTSG, CX3CL1, CXCL12, CYSLTR1, DDX17, DEFB124, DLL1, DNASE1L3, DYNLT1, EDA, EGR1, EGR3, EIF2B3, ELMO1, EML1, EPHX2, ESR1, FBXW7, FCER1A, FFAR3, FOLR2, FOS, FZD9, GAB2, GCH1, GMFG, GPAM, GPC3, GPR171, HBB, HCST, HDAC5, HHEX, HLA-DOB, IGF1, IL10, IL18R1, IL18RAP, IL33, IL6, IL6R, IL6ST, ITK, ITM2A, JAM2, KLF6, KLRB1, LEPR, LILRA5, LILRB2, LILRB5, LMO2, LRRC14, LY9, MAFB, MAP3K14, MAPK10, MAPK11, MAPT, MBP, MID1, MMP25, MPL, MPP1, MT2A, NCAM1, NFASC, NFATC2, NFIL3, NGFR, NLRP3, NPPA, NR4A3, OTUD7A, PBX1, PDE2A, PDE5A, PDGFD, PER1, PIR, PLA2G2A, PPP3CB, PRCP, PRF1, PRKCB, PRKCE, PTGDR, PTGER3, PTGFR, PTPRC, PTPRS, PTX3, RAB3C, RAB9B, S100A12, S100B, SBSPON, SCARA3, SEC14L1, SELP, SETD6, SFPQ, SFRP1, SLAMF1, SLC7A2, SLCO4C1, SOCS3, SOS1, STAR, STBD1, STXBP1, STXBP4, SYNGR1, TBKBP1, TGFBR3, THRA, TLR9, TMEM178A, TMEM64, TMT1A, TNFSF12, TNFSF8, VAMP2, VAPA, VAV3, WDR7, WIPF3, XBP1, XCR1, ZFP36
Column: OncolRes-33-63419-s005.docx-1-Gene_symbol

Paper: PMC12215608
